Source: Rummagene, which extracts columns of genes from supplementary tables. Genes are given as human symbols even where the study used another organism, and not in the table's order.

Genes (10): TLR1, TLR10, TLR2, TLR3, TLR4, TLR5, TLR6, TLR7, TLR8, TLR9
Column: onci-1-699.nxml--TLR
Caption: and/or in cells involved in the first-line defense against infection (e.g., intestinal epithelial cells) (**Table 1**)  Table 1. Expression, localization and ligand specificity of human TLRsTLR1TLR2TLR3TLR4TLR5TLR6TLR7TLR8TLR9TLR10

Paper: PMC3429574
